Paper: PMC8132225
Source: Rummagene, which extracts columns of genes from supplementary tables. Genes are given as human symbols even where the study used another organism, and not in the table's order.

Column: media-2.xlsx-APMS_DDA_Unthresholded-Prey_Gene
Genes (1528): AAMDC, AAMP, AATF, ABCD3, ABCE1, ABCF1, ABCF2, ABRACL, ABT1, ACACA, ACIN1, ACLY, ACP1, ACSL3, ACTB, ACTG1, ADAR, ADI1, ADO, AFG3L2, AGAP3, AGK, AGL, AHCTF1, AHNAK, AIDA, AIFM1, AIP, AK2, ALDH18A1, ALDOA, ALKBH4, ALKBH5, ALYREF, AMMECR1, AMMECR1L, AMOT, ANAPC10, ANXA11, ANXA2, ANXA7, AP3B1, AP3D1, AP3S1, APEX1, APIP, APOBEC3C, ARCN1, ARG1, ARGLU1, ARHGAP19, ARID3A, ARL6IP4, ARL8B, ARPC3, ARRB2, ASPH, ATAD1, ATAD3A, ATAD3B, ATAT1, ATG2B, ATOX1, ATP1A1, ATP2A2, ATP5F1A, ATP5F1B, ATP5F1C, ATP5F1D, ATP5IF1, ATP5ME, ATP5MF, ATP5MG, ATP5MK, ATP5PB, ATP5PD, ATP5PF, ATP5PO, ATRN, ATXN2, ATXN2L, ATXN7L3B, AURKA, BAG2, BANF1, BAZ1B, BCAP31, BCAS2, BCLAF1, BLM, BMI1, BMS1, BOLA1, BOLA2, BOP1, BPNT1, BRD2, BRD3, BRD4, BRD9, BRIX1, BRSK2, BSG, BTF3, BTF3L4, BUB3, BUD13, BUD31, BYSL, C11orf58, C11orf98, C12orf43, C15orf40, C18orf21, C19orf53, C1QBP, C1orf35, C8orf33, C9orf85, CAAP1, CACTIN, CACYBP, CAD, CALML5, CALU, CANX, CAPRIN1, CAPZA1, CAPZA2, CAPZB, CARD9, CARHSP1, CARM1, CASP14, CASP2, CAT, CBR1, CBX1, CBX3, CBX5, CCAR2, CCDC12, CCDC124, CCDC127, CCDC13, CCDC137, CCDC47, CCDC50, CCDC59, CCDC86, CCT2, CCT3, CCT4, CCT5, CCT6A, CCT7, CCT8, CDC20, CDC42SE1, CDC5L, CDK1, CDK2, CDK5, CDK5RAP2, CDK9, CDKAL1, CDSN, CEBPZ, CENPV, CETN2, CFL1, CGGBP1, CHCHD1, CHCHD3, CHD4, CHD9, CHEK1, CHERP, CHID1, CHLSN, CHMP1A, CHMP2B, CHST11, CHTOP, CIAPIN1, CIRBP, CIRSR, CKAP4, CKAP5, CKB, CKS1B, CLINT1, CLK3, CLN6, CLPB, CLPX, CMAS, CMC1, CNBP, CNEP1R1, CNIH4, CNN2, CNN3, COA5, COIL, COPA, COPB1, COPB2, CORO1C, COX17, COX4I1, COX5A, COX5B, COX6A1, COX6B1, COX6C, COX7A2, COX7C, COXFA4, CPSF1, CPSF6, CPSF7, CRAT, CRIPT, CRKL, CSE1L, CSK, CSNK1A1, CSNK1D, CSNK1E, CSNK1G3, CSNK2A1, CSNK2A2, CSNK2B, CSRP2, CSTB, CTCF, CTNNA1, CTNND1, CTPS1, CTSB, CTTN, CWC15, CWC22, CWC25, CWC27, CWF19L2, CYB5B, CYC1, CYCS, CYFIP1, CYP2C19, DAP, DAP3, DARS1, DAZAP1, DCAF13, DCD, DCTPP1, DCUN1D5, DDOST, DDRGK1, DDX1, DDX10, DDX17, DDX18, DDX21, DDX23, DDX24, DDX27, DDX28, DDX31, DDX3X, DDX41, DDX46, DDX47, DDX49, DDX5, DDX50, DDX51, DDX52, DDX54, DDX55, DDX56, DDX6, DECR2, DEK, DENR, DHX15, DHX16, DHX30, DHX33, DHX36, DHX37, DHX57, DHX8, DHX9, DIAPH3, DIMT1, DIS3, DKC1, DLD, DNAAF2, DNAJA1, DNAJA2, DNAJA3, DNAJC10, DNAJC2, DNAJC3, DNAJC7, DNAJC8, DNAJC9, DNMT1, DPM1, DR1, DRAP1, DRG1, DSC1, DSC3, DSG1, DSP, DSTN, DTD1, DUT, DYNC1H1, DYNLL1, EBNA1BP2, ECI2, EDF1, EEF1A1, EEF1B2, EEF1D, EEF1G, EEF2, EEFSEC, EFTUD2, EGLN1, EIF1, EIF1AD, EIF1AX, EIF1B, EIF2A, EIF2AK2, EIF2D, EIF2S1, EIF2S2, EIF2S3, EIF3A, EIF3B, EIF3D, EIF3E, EIF3F, EIF3G, EIF3H, EIF3I, EIF3K, EIF3L, EIF4A1, EIF4A3, EIF4B, EIF4E2, EIF4EBP1, EIF4G1, EIF4H, EIF5, EIF5A, EIF5B, EIF6, ELAVL1, ELOA, ELOB, ELOC, ELOF1, EMC2, EMD, EMG1, ENO1, ENTR1, ENY2, EPRS1, ERH, ERLIN2, ERP29, ERVFC1, ESF1, EWSR1, EXOSC1, EXOSC10, EXOSC2, EXOSC3, EXOSC4, EXOSC5, EXOSC6, EXOSC7, EXOSC8, EXOSC9, EZR, FABP5, FAHD1, FAM133B, FAM162A, FAM168B, FAM32A, FAM50A, FAM76A, FAM76B, FARSA, FARSB, FASN, FAU, FBL, FBLL1, FBXO22, FBXO5, FCF1, FEN1, FERMT2, FHL1, FIP1L1, FKBP15, FKBP1A, FKBP2, FKBP3, FKBP4, FLNA, FLNB, FLOT1, FMR1, FN3KRP, FRA10AC1, FRG1, FRMD4A, FRMPD3, FSAF1, FTSJ3, FUBP1, FUBP3, FUS, FXR1, FXR2, G3BP1, G3BP2, GABARAP, GADD45GIP1, GANAB, GANC, GAPDH, GAPDHS, GAR1, GART, GCAT, GCLM, GFER, GGCT, GIGYF2, GLG1, GLOD4, GLRX, GLRX3, GLRX5, GLYR1, GMDS, GMPS, GNB1L, GNL1, GNL2, GNL3, GNL3L, GNPNAT1, GPATCH4, GPC4, GPX4, GRAMD1C, GRB10, GRB2, GRN, GRPEL1, GRSF1, GRWD1, GSK3B, GSPT1, GTF2B, GTF2F1, GTF2F2, GTF2I, GTF3C1, GTF3C4, GTPBP1, GTPBP4, GTPBP6, GTPBP8, H1-0, H1-10, H1-2, H1-3, H1-4, H2AX, H3-3A, H4C9, HADHA, HADHB, HAGH, HBS1L, HCFC1, HDGF, HDHD3, HELLS, HEXIM1, HIGD1A, HIGD2A, HMCES, HMGA1, HMGA2, HMGB1, HMGB2, HMGB3, HMGN1, HMGN2, HMGN3, HMGN4, HNRNPA0, HNRNPA1, HNRNPA2B1, HNRNPA3, HNRNPAB, HNRNPC, HNRNPD, HNRNPDL, HNRNPF, HNRNPH1, HNRNPH2, HNRNPH3, HNRNPK, HNRNPL, HNRNPLL, HNRNPM, HNRNPR, HNRNPU, HNRNPUL1, HNRNPUL2, HOOK2, HOXA5, HP1BP3, HPF1, HPRT1, HRH4, HSD17B10, HSD17B12, HSD17B4, HSP90AA1, HSP90AB1, HSP90B1, HSPA14, HSPA4, HSPA4L, HSPA5, HSPA8, HSPA9, HSPB1, HSPBP1, HSPD1, HSPE1, HSPH1, HTD2, HUWE1, HYPK, IARS1, IBA57, IDH3B, IFRD1, IFT74, IGF2BP1, IGF2BP2, IGF2BP3, IK, ILF2, ILF3, ILKAP, IMMT, IMP3, IMP4, IMPDH2, ING1, INO80, IPO5, IPO7, IQGAP1, IRF2BP2, IRF2BPL, IRS4, ISCA2, ISCU, ISG20L2, ISOC2, ITPK1, JPT2, JUP, KAT8, KATNAL2, KHDRBS1, KHSRP, KIF15, KIF20B, KIF22, KIF2A, KIF2C, KIF3B, KIF5B, KIFC1, KLHDC4, KLHL1, KNOP1, KPLCE, KPNA2, KPNB1, KPRP, KRI1, KRR1, KRT1, KRT9, LACTB, LAMP1, LAMTOR4, LANCL1, LANCL2, LARP1, LARP7, LAS1L, LBR, LCN1, LDHB, LEMD2, LIG3, LIN28B, LIN7C, LLPH, LMAN1, LMNA, LMNB1, LMNB2, LRPAP1, LRPPRC, LRRC40, LRRC47, LRRC59, LSM12, LSM14A, LTV1, LUC7L, LUC7L2, LUC7L3, LUZP1, LYAR, LYPLA2, LYZ, MACROD1, MACROH2A1, MACROH2A2, MANF, MAP4, MAP4K4, MAP7D1, MAP7D2, MAPK1IP1L, MAPRE2, MAPT, MARCKSL1, MARK3, MAT2A, MATR3, MAZ, MCCC1, MCCC2, MCM2, MCM3, MCM4, MCM5, MCM6, MCM7, MCMBP, MCRIP1, MCTS1, MDC1, MDH2, MDK, MEN1, MESD, METAP1, METAP2, METTL15, METTL2B, MFAP1, MGST3, MICU2, MIEF1, MIF, MIS18A, MKI67, MMGT1, MOGS, MORF4L1, MORF4L2, MOV10, MPG, MPHOSPH10, MPP1, MRM2, MRM3, MRNIP, MRPL1, MRPL11, MRPL12, MRPL14, MRPL16, MRPL23, MRPL24, MRPL32, MRPL39, MRPL40, MRPL41, MRPL46, MRPL47, MRPL48, MRPL54, MRPL58, MRPS11, MRPS12, MRPS14, MRPS15, MRPS16, MRPS17, MRPS18B, MRPS18C, MRPS21, MRPS22, MRPS23, MRPS25, MRPS26, MRPS27, MRPS28, MRPS31, MRPS34, MRPS35, MRPS7, MRPS9, MRRF, MRTO4, MSI2, MSL1, MSL2, MSL3, MSN, MSRB2, MT-ATP6, MT-CO2, MT1X, MTDH, MTG1, MTHFD1, MTHFD1L, MTHFD2, MTIF2, MTIF3, MTPAP, MTPN, MTRES1, MTREX, MTRFR, MYBBP1A, MYEF2, MYH10, MYH14, MYH9, MYL6, NAA10, NAA15, NAA25, NAA40, NAA50, NANS, NAP1L1, NARF, NARS1, NAT10, NATD1, NBDY, NCBP1, NCCRP1, NCOA4, NCR2, NDUFA13, NDUFA8, NDUFA9, NDUFB10, NDUFS1, NDUFS5, NDUFS6, NEDD8, NEMF, NFU1, NGDN, NHERF2, NHP2, NIFK, NIP7, NIPBL, NIPSNAP1, NIPSNAP2, NKAP, NKAPD1, NKRF, NMT1, NOB1, NOC2L, NOC3L, NOC4L, NOL10, NOL11, NOL6, NOL7, NOL8, NOL9, NOLC1, NOM1, NONO, NOP10, NOP14, NOP16, NOP2, NOP53, NOP56, NOP58, NOSIP, NPM1, NPM3, NSA2, NSD2, NSF, NSRP1, NSUN2, NSUN3, NSUN5, NT5DC2, NTHL1, NTMT1, NTPCR, NUBP1, NUBP2, NUCKS1, NUCLEOLIN, NUDCD2, NUDT16L1, NUDT21, NUFIP2, NUMA1, NUMB, NUP153, NUP155, NUP93, NUSAP1, OIP5, OMA1, OSBPL8, OTUD6B, OXA1L, P4HB, PA2G4, PABPC1, PABPC4, PABPN1, PAICS, PAK1IP1, PALLD, PARK7, PARP1, PARS2, PARVG, PBDC1, PBRM1, PC, PCBP1, PCBP2, PCBP3, PCCA, PCCB, PCDHAC1, PCDHB2, PCMT1, PDAP1, PDCD11, PDCD2L, PDCD6, PDCD6IP, PDE12, PDF, PDHA1, PDHB, PDIA3, PDIA4, PDIA5, PDIA6, PDK3, PEF1, PELO, PELP1, PES1, PET100, PFDN2, PFKL, PFKM, PFKP, PFN1, PFN2, PGAM1, PGAM5, PGK1, PGLS, PGP, PGRMC1, PHB1, PHB2, PHF3, PHF5A, PHF6, PHGDH, PIK3C2A, PIN1, PIN4, PINX1, PIP4K2C, PISD, PITHD1, PKM, PKP1, PLEC, PLK1, PLPBP, PLRG1, PLS3, PNN, PNO1, POLD3, POLDIP3, POLR1A, POLR1C, POLR1D, POLR1E, POLR1F, POLR1G, POLR2A, POLR2E, POLR2H, POLR2L, POLR3C, POLR3D, POLR3H, POLR3K, POLRMT, POP1, POP4, POR, PPA1, PPAN, PPIA, PPIB, PPIF, PPIG, PPIH, PPIL1, PPIL2, PPIL4, PPP1CB, PPP1CC, PPP2R1A, PPP3CA, PPP3R1, PQBP1, PRC1, PRDX1, PRDX2, PRDX3, PRDX6, PRKCSH, PRKDC, PRKRIP1, PRMT1, PRMT5, PRP4K, PRPF19, PRPF38A, PRPF38B, PRPF40A, PRPF6, PRPF8, PRPS1, PRPSAP2, PRRC2A, PRRC2B, PRRC2C, PRSS3, PSIP1, PSMA1, PSMA3, PSMA4, PSMA6, PSMB1, PSMB4, PSMB6, PSMC1, PSMC2, PSMC5, PSMC6, PSMD1, PSMD2, PSMD3, PSMD4, PSME3, PSMG1, PTBP1, PTCD3, PTPN11, PTPRK, PTRH1, PUF60, PUM3, PURA, PURB, PUS1, PWP1, PWP2, PYM1, R3HDM1, RAB21, RAB32, RACK1, RAD23B, RAE1, RALY, RAN, RANBP1, RAP1GDS1, RARS1, RAVER1, RAVER2, RBBP4, RBBP6, RBIS, RBM10, RBM14, RBM15, RBM17, RBM19, RBM22, RBM25, RBM26, RBM27, RBM28, RBM3, RBM33, RBM34, RBM39, RBM4, RBM42, RBM4B, RBM8A, RBMX, RBMX2, RBX1, RCC1, RCC2, RCL1, RCN2, RDX, RECQL, REPIN1, REXO4, RFC1, RFC2, RFC3, RFC4, RFC5, RGS10, RGS9, RIOK1, RIOK2, RIOX2, RLIG1, RMP64, RNF138, RNF2, RNF220, RNF25, RNPS1, ROGDI, RP9, RPA1, RPF2, RPL10, RPL10A, RPL11, RPL12, RPL13, RPL13A, RPL14, RPL15, RPL17, RPL18, RPL18A, RPL19, RPL21, RPL22, RPL22L1, RPL23, RPL23A, RPL24, RPL26, RPL26L1, RPL27, RPL27A, RPL28, RPL29, RPL3, RPL30, RPL31, RPL32, RPL34, RPL35, RPL35A, RPL36, RPL36A, RPL36AL, RPL37, RPL37A, RPL38, RPL4, RPL5, RPL6, RPL7, RPL7A, RPL7L1, RPL8, RPL9, RPLP0, RPLP1, RPLP2, RPN1, RPN2, RPP30, RPS10, RPS11, RPS12, RPS13, RPS14, RPS15, RPS15A, RPS16, RPS17, RPS18, RPS19, RPS19BP1, RPS2, RPS20, RPS21, RPS23, RPS24, RPS25, RPS26, RPS27, RPS27A, RPS27L, RPS28, RPS29, RPS3, RPS3A, RPS4X, RPS5, RPS6, RPS7, RPS8, RPS9, RPSA, RPUSD3, RRBP1, RRM1, RRP1, RRP12, RRP15, RRP1B, RRP7A, RRP8, RRS1, RSBN1L, RSL1D1, RSRC1, RSRC2, RTCB, RTF1, RTF2, RTN2, RTRAF, RUVBL1, RUVBL2, RWDD2B, S100A13, SAFB, SAP18, SARNP, SART1, SBDS, SBSN, SCAF1, SCAF4, SCNM1, SDAD1, SDE2, SDHA, SDHB, SEC13, SEC31A, SEC61A1, SEC61B, SEC63, SELENOH, SELENOK, SELENOM, SENP1, SENP2, SENP3, SEPTIN11, SEPTIN2, SEPTIN7, SEPTIN9, SERBP1, SERF2, SERPINB12, SERPINH1, SET, SETD3, SF1, SF3A1, SF3A2, SF3B1, SF3B2, SF3B3, SF3B5, SF3B6, SFPQ, SFSWAP, SHB, SHOC2, SKP1, SLC16A1, SLC1A5, SLC25A1, SLC25A11, SLC25A22, SLC25A3, SLC25A40, SLC25A5, SLC25A6, SLC27A2, SLC3A2, SLC7A5, SLTM, SLX9, SMAP1, SMARCA5, SMC1A, SMC2, SMC3, SMC4, SMNDC1, SMTN, SMU1, SNAP29, SNRNP200, SNRNP27, SNRNP40, SNRNP70, SNRPA, SNRPA1, SNRPB2, SNRPC, SNRPD1, SNRPD2, SNRPD3, SNRPE, SNRPF, SNU13, SNW1, SOAT1, SOD1, SON, SOS1, SPACA9, SPATS2, SPATS2L, SPOUT1, SPRYD7, SPTY2D1, SREK1, SREK1IP1, SRI, SRP14, SRP19, SRP54, SRP68, SRP72, SRP9, SRPK1, SRPRB, SRRM1, SRRM2, SRRT, SRSF1, SRSF10, SRSF11, SRSF2, SRSF3, SRSF4, SRSF5, SRSF6, SRSF7, SRSF9, SSB, SSBP1, SSR3, SSR4, SSRP1, STAU1, STEEP1, STRAP, STRBP, STT3A, SUB1, SUCLG1, SUGP2, SUGT1, SUMO2, SUPT16H, SURF6, SYNCRIP, SYNE1, TACO1, TAF10, TAF2, TAGLN2, TARDBP, TBC1D10B, TBCA, TBL2, TBL3, TBR1, TCEA1, TCEA2, TCEAL4, TCEAL8, TCEANC2, TCERG1, TCOF1, TCP1, TECR, TECRL, TENT4B, TEX10, TEX15, TEX30, TFAM, TFB1M, TFDP1, TFG, THOC2, THOC3, THRAP3, THYN1, TIGAR, TIMM10, TIMM13, TIMM44, TIMM50, TIMM8A, TIMM8B, TMA16, TMA7, TMED10, TMED9, TMEM128, TMEM33, TMEM43, TMPO, TNPO1, TOE1, TOMM20, TOMM22, TOMM34, TOMM40, TOMM6, TOP1, TOP2A, TP53, TPI1, TPR, TPT1, TPX2, TRA2A, TRA2B, TRAF3IP2, TRIM28, TRIP12, TRIP6, TRIR, TRMT10C, TRMT112, TRMT1L, TSLIG3B, TSPYL1, TSR1, TTC4, TTF1, TTN, TUBA1C, TUBB, TUBB2B, TUBB4B, TUBB6, TUBB8, TUBG1, TUFM, TXN, TXNDC12, TXNDC17, TXNDC5, TXNL1, U2AF2, U2SURP, UBA1, UBA52, UBAP2L, UBE2L3, UBE2M, UBE2S, UBL5, UBTF, UCK2, UPF1, UPF3B, UQCR10, UQCRB, UQCRC1, UQCRC2, UQCRH, UQCRQ, URB1, URB2, USP16, USP39, UTP11, UTP14A, UTP18, VAPA, VAPB, VBP1, VCP, VDAC1, VDAC2, VDAC3, VGLL4, VIM, VPS35, VPS4A, VRK1, VRK3, VTI1B, WASHC2A, WASHC3, WASHC4, WASHC5, WBP11, WDR1, WDR12, WDR18, WDR3, WDR33, WDR36, WDR43, WDR45B, WDR46, WDR5, WDR6, WDR77, XPA, XPC, XPO1, XRCC5, XRCC6, XRN2, YARS1, YBX1, YBX3, YLPM1, YME1L1, YRDC, YTHDC2, YTHDF2, YTHDF3, YWHAE, YWHAQ, YWHAZ, ZC3H15, ZC3HAV1, ZC3HAV1L, ZCCHC10, ZCCHC17, ZFR, ZMAT2, ZNF207, ZNF22, ZNF277, ZNF326, ZNF503, ZNF511, ZNF512, ZNF593, ZNF598, ZNF703, ZNF706, ZNF768, ZRANB2

Column: media-2.xlsx-APMS_DDA_HighConfidence-Prey_Gene
Genes (83): ACLY, CALML5, COIL, COX6B1, DDX24, DDX50, DDX51, DDX55, DSG1, EIF4E2, EXOSC1, EXOSC2, EXOSC5, EXOSC6, EXOSC7, EXOSC8, EXOSC9, FASN, FKBP15, GIGYF2, JUP, KAT8, KNOP1, KRI1, LACTB, LAS1L, LEMD2, LMNA, LMNB2, MCM2, MCM6, MKI67, MRPS35, MRPS7, MRPS9, MSL1, MSL2, MTDH, MTREX, NOL10, NOL6, NOL8, NOP14, NSA2, NSD2, NUMA1, PELP1, POLR1G, POR, PRRC2C, PWP2, RAP1GDS1, RBM4, RFC1, RNF2, RPF2, RPL7L1, RRBP1, RRP7A, RRS1, SCAF1, SENP3, SEPTIN2, SEPTIN7, SLC27A2, SPTY2D1, SRPK1, SUGP2, TBL3, TFG, TRMT1L, TTF1, UQCRC1, UTP18, VRK3, WASHC4, WASHC5, WDR18, WDR3, ZC3HAV1, ZFR, ZNF512, ZNF598

Column: media-2.xlsx-APMS_DDA_Quantitative-Prey_Gene
Genes (11): EIF4E2, FKBP15, GIGYF2, LMNB2, POR, RAP1GDS1, SLC27A2, UQCRC1, WASHC4, WASHC5, ZNF598
